Paper: PMC4463922
Source: Rummagene, which extracts columns of genes from supplementary tables. Genes are given as human symbols even where the study used another organism, and not in the table's order.

Column: 12192_2015_583_MOESM8_ESM.xlsx-Sheet1-Unnamed_0
Caption: (Finka et al. 2011), classic 3H- and 35S-methionine labeling (Ritossa 1962; Tissieres et al. 197**4**)  List of significantly accumulated and depleted proteins following a 4 h HS treatment at 41 °C (this study), as compared published proteomic data from Jurkat cells treated isothermally for 6 h with the HSP90 inhibitor, geldanamyicin (44). (XLSX 11 kb)
Genes (30): ABCD3, CDK1, CDK6, CHEK1, CHORDC1, DCTPP1, DDB1, DHFR, G3BP2, HADHB, HMOX2, HSP90B1, HSPA1A, HSPA5, HSPA8, ISCU, LMAN1, MYBBP1A, NSDHL, NUP107, PABPC1, PRIM1, PSMD3, PWP2, RAB5C, RBM15, SMC4, SURF4, TRIM27, YTHDF2

Column: 12192_2015_583_MOESM9_ESM.xlsx-Sheet1-Unnamed_0
Caption: its integrity was verified by Bioanalyzer; 100 ng of RNA was hybridized overnight at 6**5**  The copy number per Jurkat cell and raw NCounter data of 42 mRNAs encoding for a chosen subset of glycolytic enzymes, molecular chaperones, cytoskeletal and ribosomal proteins, at 37 and 41 °C at the different time points of the experiment, as indicated. (XLSX 50 kb)
Genes (40): ACTG1, ALDOA, BAG3, CCT2, CCT3, CCT4, CCT5, CCT6A, CCT7, CCT8, DNAJA1, DNAJB1, DNAJB11, DNAJC19, GAPDH, HSP90AA1, HSP90AB1, HSP90B1, HSPA14, HSPA1A, HSPA4, HSPA4L, HSPA6, HSPA8, HSPA9, HSPD1, HYOU1, LDHA, MYH14, PGK1, PKM, RPL21, RPL22, RPL38, RPLP1, RPS17, RPS3, RPS7, TIMM44, TUBA1A

Column: 12192_2015_583_MOESM9_ESM.xlsx-Sheet2-Unnamed_1
Genes (41): ACTG1, ALDOA, BAG3, CCT2, CCT3, CCT4, CCT5, CCT6A, CCT7, CCT8, DNAJA1, DNAJB1, DNAJB11, DNAJC19, GAPDH, HSP90AA1, HSP90AB1, HSP90B1, HSPA14, HSPA1A, HSPA4, HSPA4L, HSPA6, HSPA8, HSPA9, HSPD1, HYOU1, LDHA, MYH14, PGK1, PKM, RPL21, RPL22, RPL38, RPLP1, RPS17, RPS3, RPS7, TCP1, TIMM44, TUBA1A
